Paper: PMC13584418
Gene lists read by software from the paper's tables and supplementary files (Rummagene). Names were converted to human gene symbols, whatever the organism studied; row order is not kept.

Column: 41927_2026_669_MOESM1_ESM.xlsx-Supplementary_Table_2-gene
Genes (433): ABCB7, ABCD1, ACE2, ACOT9, ACSL4, AFF2, AIFM1, AKAP14, AKAP17A, ALG13, AMMECR1, AMOT, AP1S2, APLN, APOO, AR, ARHGAP4, ARHGAP6, ARMCX2, ARMCX3, ARMCX4, ARSD, ARSF, ARSH, ASB11, ASB12, ASMT, ASMTL, ATG4A, ATP11C, ATP2B3, ATP6AP1, ATP6AP2, ATP7A, ATRX, AVPR2, BCAP31, BCOR, BEND2, BEX2, BEX4, BEX5, BGN, BMX, BRCC3, BRWD3, BTK, C1GALT1C1, CA5B, CACNA1F, CAPN6, CASK, CCNB3, CD40LG, CD99, CD99L2, CDK16, CDKL5, CENPI, CETN2, CFP, CHIC1, CHM, CHRDL1, CHST7, CITED1, CLCN4, CLDN2, CLIC2, CNKSR2, COL4A5, COL4A6, COX7B, CRLF2, CSAG1, CSF2RA, CSTF2, CTPS2, CUL4B, CXCR3, CXorf38, CXorf65, CYBB, CYSLTR1, DACH2, DCAF12L1, DDX3X, DGAT2L6, DHRSX, DIAPH2, DLG3, DMD, DNASE1L1, DOCK11, DRP2, DYNLT3, EBP, EDA, EDA2R, EFHC2, EFNB1, EGFL6, EIF1AX, EIF2S3, ELF4, ELK1, ENOX2, EOLA1, ERCC6L, F8, F9, FAAH2, FAM120C, FAM199X, FAM3A, FAM50A, FAM9B, FAM9C, FANCB, FGD1, FGF13, FHL1, FLNA, FOXO4, FRMD7, FRMPD3, FRMPD4, FTSJ1, FUNDC1, FUNDC2, G6PD, GAB3, GABRA3, GABRE, GDI1, GEMIN8, GK, GLA, GLUD2, GPC3, GPC4, GPKOW, GPM6B, GPR143, GPR173, GPR174, GRIA3, GRIPAP1, GRPR, GSPT2, GTPBP6, GUCY2F, GYG2, HAUS7, HCCS, HCFC1, HDAC6, HDAC8, HEPH, HMGB3, HMGN5, HPRT1, HS6ST2, HSD17B10, HTR2C, HUWE1, IDS, IGBP1, IGSF1, IKBKG, IL13RA1, IL1RAPL1, IL1RAPL2, IL2RG, IL3RA, IL9R, IQSEC2, IRAK1, ITM2A, KDM5C, KDM6A, KIAA1210, KIF4A, KLF8, KLHL13, KLHL4, L1CAM, LAGE3, LAMP2, LANCL3, LAS1L, LDOC1, LHFPL1, LRCH2, MAGEC3, MAGED1, MAGED2, MAGEE1, MAGEH1, MAMLD1, MAOA, MAOB, MAP3K15, MAP7D2, MAP7D3, MBNL3, MBTPS2, MECP2, MED12, MED14, MID1, MID1IP1, MID2, MMGT1, MORC4, MORF4L2, MOSPD1, MPP1, MSL3, MSN, MTM1, MTMR1, MXRA5, NAA10, NALF2, NAP1L2, NAP1L3, NDP, NHS, NHSL2, NKRF, NLGN3, NLGN4X, NONO, NOX1, NR0B1, NRK, NSDHL, NUDT10, NUDT11, NUP62CL, NXF3, NXT2, OCRL, OFD1, OGT, OPHN1, OTC, P2RY10, P2RY8, PABIR2, PABPC5, PAK3, PCDH11X, PCDH19, PCSK1N, PCYT1B, PDHA1, PDK3, PDZD11, PDZD4, PFKFB1, PGK1, PGRMC1, PHEX, PHF6, PHF8, PHKA1, PHKA2, PIM2, PIN4, PIR, PJA1, PLAC1, PLCXD1, PLP1, PLS3, PLXNA3, PLXNB3, PNCK, PNMA3, PNMA5, PNPLA4, POF1B, PORCN, PPEF1, PPP1R3F, PPP2R3B, PQBP1, PRDX4, PRKX, PRPS2, PRRG1, PRRG3, PSMD10, PTCHD1, RAB39B, RAB40A, RAB9A, RAB9B, RAI2, RBBP7, RBM3, RBM41, RBMX2, RENBP, REPS2, RGN, RHOXF1, RIBC1, RP2, RPGR, RPL10, RPL39, RPS4X, RPS6KA3, RS1, S100G, SAGE1, SASH3, SAT1, SCML1, SCML2, SH2D1A, SH3BGRL, SH3KBP1, SHOX, SHROOM2, SHROOM4, SLC10A3, SLC16A2, SLC25A43, SLC25A5, SLC25A6, SLC35A2, SLC38A5, SLC6A8, SLC9A6, SLC9A7, SLITRK4, SMARCA1, SMC1A, SMS, SNX12, SPIN2B, SPRY3, SRPK3, SRPX, SRPX2, SSR4, STARD8, STEEP1, STS, SUV39H1, SYAP1, SYTL4, SYTL5, TAF1, TAF7L, TASL, TBC1D25, TBL1X, TCEAL3, TCEAL4, TCEAL7, TCEAL8, TCEANC, TENM1, TFE3, THOC2, TIMM17B, TIMP1, TKTL1, TMEM164, TMEM185A, TMEM187, TMEM255A, TMEM31, TMEM47, TMSB4X, TNMD, TRAPPC2, TRMT2B, TRPC5, TSC22D3, TSPAN6, TSPAN7, TSR2, TXLNG, UBA1, UBE2A, UBL4A, UBQLN2, UPRT, USP11, USP9X, UTP14A, UXT, VAMP7, VBP1, VCF2, VGLL1, VMA21, VSIG4, WAS, WDR13, WDR45, WNK3, WWC3, XG, XIAP, XK, XKRX, XPNPEP2, YIPF6, ZBED1, ZBTB33, ZC3H12B, ZC4H2, ZDHHC9, ZFX, ZMAT1, ZMYM3, ZNF157, ZNF185, ZNF275, ZNF280C, ZNF41, ZNF449, ZNF711, ZNF75D, ZRSR2, ZXDB

Column: 41927_2026_669_MOESM1_ESM.xlsx-Supplementary_Table_3-Gene
Genes (1715): ABCA1, ABCA2, ABCB1, ABCC1, ABCC2, ABCC3, ABCC6, ABCD1, ABCE1, ABCF1, ABHD6, ABHD8, ABL1, ACACA, ACE, ACHE, ACKR3, ACP1, ACP3, ACP5, ACR, ACSL4, ACSL5, ACTB, ACTN4, ADA, ADAM10, ADAM15, ADAM17, ADAMDEC1, ADAMTS13, ADAR, ADARB1, ADCY7, ADD2, ADGRL2, ADIPOQ, ADM, ADRB3, AFF1, AFF3, AGBL3, AGER, AGFG1, AGT, AGTR1, AGTR2, AHCY, AHI1, AHNAK, AHNAK2, AHR, AHSA1, AICDA, AIM2, AIMP1, AIMP2, AIRE, AKR1C4, AKT1, ALB, ALG1, ALOX5AP, AMELX, AMH, AMPD2, ANKRD30A, ANKRD44, ANKRD55, ANKS1A, ANO3, ANP32B, ANXA1, ANXA2, ANXA3, ANXA5, ANXA6, AOC3, AP5B1, AP5Z1, APCS, API5, APOA1, APOA4, APOB, APOE, APOH, APOL1, APOM, APRT, AQP4, AR, ARHGAP4, ARHGDIB, ARHGEF2, ARHGEF28, ARHGEF5, ARID3A, ARID5B, ARL5A, ARL8B, ARMC3, ARMH1, ARR3, ARSA, ARSF, ASAP1, ASAP2, ASS1, ATF3, ATF6, ATF6B, ATF7IP, ATG12, ATG16L1, ATG16L2, ATG5, ATG7, ATM, ATN1, ATP6V1G2, ATRIP, ATXN1, ATXN2, ATXN2L, AXL, B2M, B3GNT2, BACH2, BAG6, BAGE3, BANK1, BARX2, BAX, BCHE, BCKDHB, BCL2, BCL2L11, BCL6, BCR, BDH2, BDNF, BECN1, BGLAP, BGN, BID, BIN1, BLK, BLTP3A, BMPR2, BMS1, BRD4, BSG, BST2, BTG3, BTK, BTLA, BTN2A1, BTNL2, C1QA, C1QB, C1QC, C1QL1, C1QTNF6, C1R, C1RL, C1S, C1orf141, C2, C3, C4A, C4B, C4B_2, C5, C5AR1, C6, C8A, CABIN1, CALCR, CALM1, CALM2, CALM3, CALR, CAMK1D, CAMK4, CAMKMT, CAMP, CAPG, CARD9, CARMIL1, CASP1, CASP10, CASP12, CASP3, CASP6, CASP8, CASP9, CASR, CAST, CAT, CBL, CBLB, CBLIF, CBLL2, CCDC22, CCL14, CCL17, CCL19, CCL2, CCL20, CCL21, CCL28, CCL3, CCL3L1, CCL4, CCL4L1, CCL4L2, CCL5, CCN1, CCND3, CCR1, CCR2, CCR4, CCR5, CCR6, CCR7, CCR9, CCT6A, CD14, CD163, CD180, CD19, CD1D, CD2, CD22, CD226, CD24, CD244, CD247, CD27, CD274, CD276, CD28, CD33, CD34, CD36, CD38, CD3E, CD4, CD40, CD40LG, CD44, CD46, CD48, CD52, CD58, CD5L, CD63, CD69, CD70, CD72, CD74, CD79B, CD80, CD83, CD84, CD86, CD8A, CD8B, CDA, CDCA5, CDH13, CDHR5, CDK1, CDK2AP2, CDK5R1, CDK6, CDKN1A, CDKN1B, CDKN1C, CDKN2A, CDKN2C, CDSN, CEBPB, CEBPZ, CELF2, CENPU, CENPV, CEPT1, CETP, CFAP263, CFB, CFH, CFHR1, CFHR3, CFHR4, CFHR5, CFI, CFTR, CGAS, CGB3, CHAF1A, CHAF1B, CHRM3, CHST12, CIC, CIITA, CISH, CLDN11, CLEC16A, CLEC4A, CLEC4C, CLEC7A, CLIC2, CLTA, CLU, CMKLR1, CNN3, CNOT7, CNOT8, CNR2, CNTN6, CNTNAP2, COG6, COL11A2, COL18A1, COMT, CORO1A, COTL1, COX8A, CP, CR1, CR2, CRB1, CRBN, CREB1, CREB3L1, CREBBP, CREBL2, CREM, CRH, CRISP2, CRK, CRP, CRYGC, CRYGD, CSF1, CSF2, CSF3, CSF3R, CSK, CSNK2B, CST3, CTBP2, CTHRC1, CTLA4, CTNNB1, CTRC, CTRL, CTSB, CTSC, CTSE, CTSK, CTSS, CX3CL1, CX3CR1, CXADR, CXCL10, CXCL12, CXCL13, CXCL16, CXCL8, CXCL9, CXCR2, CXCR3, CXCR4, CXCR5, CYBA, CYBB, CYCS, CYP19A1, CYP1A1, CYP21A2, CYP24A1, CYP2B6, CYP2C19, CYP2D6, CYP2E1, CYP3A5, DAG1, DARS1, DCAF1, DCTN6, DDIT4, DDO, DDT, DDX19A, DDX39A, DDX39B, DDX41, DDX46, DDX6, DECR1, DEDD, DEF6, DEFA1, DEFA1B, DEFA3, DEFB1, DEFB4A, DEFB4B, DGAT1, DGKQ, DHFR, DHX16, DHX40, DHX9, DKK1, DKK3, DLAT, DLL1, DMBT1, DNASE1, DNASE1L3, DNASE2, DNER, DNM1, DNMT1, DNMT3A, DNMT3B, DNTT, DOCK11, DOCK8, DPP4, DRAM1, DST, DTX1, DUOX1, DUOX2, DUSP22, DUSP23, DUSP4, DUT, DXO, E2F1, E2F2, EARS2, EBF1, EBF2, EBI3, EBNA1BP2, EDN1, EDNRA, EEF1A2, EFNA2, EFNA5, EGFL7, EGFR, EGR2, EGR3, EHF, EHMT2, EIF2AK2, EIF2AK3, EIF2AK4, EIF2B5, EIF3C, EIF4E, EIF4EBP1, EIF4EBP2, EIF4G1, ELANE, ELAVL1, ELAVL2, ELF1, ELF4, ELK1, ELK3, ELOF1, EMB, EMP1, ENAH, ENG, ENHO, ENO1, ENTPD1, EOMES, EP300, EPHA3, EPHB1, EPHB2, EPHX1, EPHX2, EPO, ERAL1, ERAP2, ERBB2, ERCC2, ERG, ERN1, ERV3-1, ERVW-1, ESR1, ESR2, ETS1, ETS2, EVI5, EVPL, EXOSC3, EZH2, EZR, F10, F11R, F12, F2, F2R, F2RL1, F3, F5, F8, FAM167A, FANCB, FAP, FAS, FASLG, FBXO31, FBXW7, FCAR, FCER1A, FCER1G, FCGR1A, FCGR2A, FCGR2B, FCGR2C, FCGR3A, FCGR3B, FCGRT, FCHSD2, FCMR, FCN2, FCN3, FCRL3, FCRL6, FEN1, FGF2, FGF22, FH, FLI1, FLII, FLNB, FLRT2, FLT1, FLT3, FLT3LG, FLVCR2, FMR1, FN1, FNBP1, FOS, FOSB, FOXC1, FOXJ1, FOXO1, FOXO3, FOXO4, FOXP3, FPR1, FSCN1, FSTL1, FURIN, FUT2, FYN, G3BP1, GABBR1, GABPA, GABRP, GADD45A, GADD45B, GAL, GALC, GAPDH, GAS6, GATA3, GBP2, GC, GCG, GCHFR, GCK, GDE1, GEM, GFI1, GGCT, GIMAP5, GLO1, GLT1D1, GNAO1, GNE, GORASP1, GPANK1, GPER1, GPI, GPR19, GPR35, GPR84, GPSM3, GPT, GPX4, GRAP2, GRB2, GRIN2A, GRIN2B, GRN, GSN, GSTK1, GSTM1, GSTM2, GSTO1, GSTP1, GSTT1, GTF2I, GTF2IRD1, GZMB, H1-0, H2AX, H2BC10, H2BC11, H2BC15, H2BC17, H2BC4, H2BC5, H2BC6, H2BC7, H2BC8, H3C13, H3C14, H3C15, H4C1, H4C11, H4C12, H4C13, H4C14, H4C15, H4C16, H4C2, H4C3, H4C4, H4C5, H4C6, H4C8, H4C9, HAMP, HAVCR1, HAVCR2, HCFC1, HCLS1, HCRT, HDAC1, HDAC6, HDAC9, HELLS, HES1, HESX1, HFE, HFM1, HGF, HIF1A, HILPDA, HIP1, HIVEP3, HLA-A, HLA-B, HLA-C, HLA-DMA, HLA-DMB, HLA-DOA, HLA-DPA1, HLA-DPB1, HLA-DQA1, HLA-DQA2, HLA-DQB1, HLA-DQB2, HLA-DRA, HLA-DRB1, HLA-DRB3, HLA-DRB4, HLA-DRB5, HLA-G, HLX, HMGB1, HMGN1, HMGN2, HMOX1, HNRNPC, HNRNPD, HNRNPDL, HNRNPUL1, HP, HPGDS, HPRT1, HRAS, HRH4, HSD11B1, HSD17B6, HSP90AA1, HSP90AB1, HSP90B1, HSPA1A, HSPA1B, HSPA1L, HSPA2, HSPA4, HSPA5, HSPB1, HSPB2, HSPB3, HSPD1, HSPE1, HSPG2, HTR1A, ICA1, ICAM1, ICAM3, ICAM4, ICAM5, ICOS, ICOSLG, IDO1, IER2, IER3, IFI16, IFI27, IFI44, IFI44L, IFI6, IFIH1, IFIT1, IFIT3, IFNA1, IFNA13, IFNA17, IFNA2, IFNA5, IFNAR1, IFNAR2, IFNB1, IFNG, IFNGR1, IFNGR2, IFNK, IFNL1, IFNL3, IFNLR1, IGBP1, IGF1, IGF1R, IGFALS, IGFBP3, IGLL5, IKBKE, IKZF1, IKZF2, IKZF3, IL10, IL10RA, IL10RB, IL12A, IL12B, IL12RB1, IL12RB2, IL13, IL15, IL16, IL17A, IL17B, IL17D, IL17F, IL18, IL18R1, IL18RAP, IL19, IL1A, IL1B, IL1R1, IL1R2, IL1RAP, IL1RN, IL2, IL20, IL21, IL21R, IL22, IL22RA2, IL23A, IL23R, IL24, IL25, IL27, IL2RA, IL31, IL32, IL33, IL34, IL37, IL38, IL4, IL4R, IL5, IL6, IL6R, IL7, IL7R, IL9, ILRUN, IMPACT, INPP5D, INS-IGF2, INSRR, IRAK1, IRAK2, IRAK4, IRF1, IRF2, IRF3, IRF4, IRF5, IRF6, IRF7, IRF8, IRF9, IRGM, ISG15, ISG20, ITGA2, ITGAE, ITGAL, ITGAM, ITGAX, ITGB1, ITGB2, ITGB3, ITPA, ITPR3, JAK1, JAK2, JAZF1, JCHAIN, JTB, JUN, JUNB, JUND, KALRN, KAT2B, KCNA3, KCNH4, KCNH8, KDM4B, KDM6B, KDR, KIAA0319L, KIDINS220, KIF5A, KIR2DL1, KIR2DL2, KIR2DL3, KIR2DL4, KIR2DL5A, KIR2DL5B, KIR2DS1, KIR2DS2, KIR2DS3, KIR2DS5, KIR3DL1, KIR3DL2, KIT, KLF13, KLF4, KLF5, KLK1, KLK3, KLK4, KLK9, KLRB1, KLRC1, KLRC2, KLRC4-KLRK1, KLRD1, KLRG1, KLRK1, KMT2A, KMT2D, KNG1, KRAS, KRIT1, KRT1, KRT20, KRT8, L1CAM, LAG3, LAIR1, LAIR2, LAMA1, LAMC1, LAMC2, LAMTOR2, LANCL1, LAPTM5, LARP6, LAT, LBH, LBR, LCE3B, LCE3C, LCK, LCN2, LCP1, LCP2, LCT, LDLR, LEP, LEPR, LGALS1, LGALS3, LGALS3BP, LGALS8, LGALS9, LIG4, LILRA1, LILRA2, LILRA3, LILRB1, LILRB2, LILRB4, LMNA, LOC102723407, LOC102723971, LOC102724971, LOC107987479, LONP1, LPA, LPP, LRG1, LRP1B, LRRC18, LRRK2, LSM2, LST1, LTA, LTK, LUM, LURAP1L, LY6E, LY6G6C, LY9, LYN, LYST, LYZ, MACROH2A1, MAEA, MAGEB2, MAN2A1, MANF, MAP1LC3B, MAP2K1, MAP4K1, MAP4K3, MAPK1, MAPK14, MAPK3, MARK2, MASP1, MASP2, MAVS, MBD2, MBD4, MBL2, MBNL1, MBP, MBTPS1, MCL1, MDGA2, MDK, MDM2, MECP2, MED1, MED14, MEF2A, MEF2D, MEFV, MERTK, MFAP1, MFGE8, MFHAS1, MGAT5, MICA, MICB, MIEN1, MIF, MILR1, MLKL, MMP1, MMP11, MMP12, MMP2, MMP3, MMP7, MMP9, MNAT1, MOG, MOK, MPIG6B, MPL, MPO, MPP1, MPRIP, MRC1, MRE11, MRPS30, MRTFA, MS4A1, MSC, MSH5, MSH6, MSN, MT-ATP6, MT-CO1, MT1A, MT1B, MT1E, MT1F, MT1G, MT1H, MT1M, MT1X, MT2A, MTA2, MTHFR, MTMR3, MTNR1A, MTOR, MTPAP, MTR, MTREX, MTRR, MTX1, MUC16, MUC21, MUCL3, MUL1, MX1, MYD88, MYDGF, MYO9B, MZB1, MZF1, NAA25, NADSYN1, NAT1, NAT2, NBDY, NBEAL2, NBN, NCAM1, NCF1, NCF2, NCKIPSD, NCR1, NCR2, NDUFS4, NECTIN2, NEDD9, NEK7, NELFE, NEU1, NF1, NFATC2, NFE2L2, NFIL3, NFKB1, NFKBIA, NFKBIL1, NGF, NHS, NIN, NKD1, NLRC4, NLRP1, NLRP2, NLRP3, NMNAT2, NOD2, NOS1, NOS2, NOS3, NOTCH1, NOTCH2, NOTCH4, NPPA, NPY, NR0B2, NR1H3, NR1H4, NR1I2, NR1I3, NR3C1, NT5C1A, NT5C3A, NT5E, NTRK1, NUCLEOLIN, NUDT15, NUP98, NXF1, OAS1, OAS2, OASL, OAZ1, OCA2, OGG1, OR12D3, OR14J1, OR2AG1, OR5V1, ORMDL3, OSMR, OXA1L, P2RX1, P2RX2, P2RX3, P2RX4, P2RX5, P2RX6, P2RX7, P2RY1, P2RY12, P2RY2, P4HB, PADI2, PADI4, PAH, PAK3, PAPOLA, PAPOLG, PAPPA, PARP1, PAX5, PBX1, PBX2, PC, PCNA, PCNX3, PCSK1, PCSK9, PDAP1, PDCD1, PDCD1LG2, PDCD4, PDE3B, PDE7A, PDGFRA, PDHX, PDLIM7, PDP2, PECAM1, PELI1, PEPD, PERCC1, PF4, PFDN5, PGBD1, PGF, PGK1, PGM1, PHGDH, PHLDB1, PHRF1, PIGF, PIK3C2A, PIK3CA, PIK3CB, PIK3CD, PIK3CG, PIK3R3, PIM1, PIM2, PIN1, PLA2G1B, PLA2G2A, PLA2G6, PLA2R1, PLAAT4, PLAT, PLB1, PLCL1, PLD2, PLD4, PLG, PLSCR1, PLXNA2, PML, PNP, POLB, POLDIP2, POLG2, POLR1G, POLR1H, PON1, PON2, PON3, POTEF, POU2AF1, POU4F1, POU4F2, POU5F1, POU5F1B, PPARD, PPARG, PPBP, PPIA, PPP1R18, PPP2CA, PRC1, PRDM1, PRDX5, PRF1, PRKAA1, PRKAA2, PRKAB1, PRKAR1A, PRKAR2B, PRKCA, PRKCB, PRKCD, PRKCQ, PRKDC, PRKG1, PRKN, PRL, PRLR, PROC, PROCR, PRODH, PROM1, PROS1, PRPS2, PRR12, PRRC2A, PRRT2, PRSS1, PRSS55, PRTN3, PSIP1, PSMA5, PSMB6, PSMB9, PSMD12, PSMD4, PSMD7, PSMD9, PSME3, PSORS1C1, PTEN, PTGDR2, PTGDS, PTGS1, PTGS2, PTK2, PTK2B, PTN, PTPA, PTPN11, PTPN2, PTPN22, PTPN6, PTPRC, PTPRU, PTTG1, PTX3, PUF60, PUSL1, PVR, PXK, PYCARD, RAB3D, RAB4A, RABEPK, RABGAP1L, RAD51B, RAD52, RAF1, RAG1, RAG2, RAPGEF5, RASA1, RASGRF1, RASGRP1, RASGRP3, RASSF2, RASSF5, RAVER2, RBM23, RBM45, RBMX, RC3H1, RECK, REG1A, REG3A, REL, RELA, RELB, REN, RENBP, RET, RETN, RFC1, RFX1, RIGI, RIPK1, RIPK2, RIPK3, RIPK4, RLN2, RMDN1, RMDN2, RMDN3, RNASE2, RNASEH2A, RNF114, RNF128, RNF185, RNF19A, RNF39, RNF5, RNPC3, RO60, ROBO3, ROCK2, RPAIN, RPL17, RPL17-C18orf32, RPLP0, RPP14, RPS19, RPS20, RPS27A, RPS6, RPSA, RSPH6A, RSPO1, RSU1, RTKN2, RTRAF, RUBCN, RUNX1, RUNX1T1, RUNX2, RXRA, S100A1, S100A10, S100A12, S100A8, S100A9, S100B, S1PR1, SAMD9L, SAMHD1, SBK1, SCAMP5, SCARB1, SCARF1, SCD5, SCGB1A1, SCO1, SCO2, SCUBE1, SCYL1, SDC1, SDC2, SDS, SEC14L2, SEC61G, SELE, SELL, SELP, SEMA3A, SEMA5A, SEMA7A, SEPTIN2, SERPINA1, SERPINB1, SERPINB2, SERPINB3, SERPINC1, SERPINE1, SERPING1, SET, SETD1A, SETD2, SF3B6, SFTA2, SFTPD, SGK1, SGMS1, SGSM3, SH2B2, SH2B3, SH2D1A, SH3BGRL3, SH3BP2, SHBG, SHOC2, SIGIRR, SIGLEC1, SIGLEC12, SIGLEC14, SIGLEC5, SIGLEC6, SIRPG, SIRT1, SKAP2, SKIC2, SKP2, SLAMF1, SLAMF6, SLAMF7, SLC11A1, SLC12A1, SLC12A9, SLC15A4, SLC19A1, SLC1A5, SLC1A7, SLC22A2, SLC22A4, SLC25A3, SLC2A1, SLC2A4, SLC39A8, SLC44A4, SLC4A1, SLC52A1, SLC52A2, SLC5A11, SLC6A2, SLC6A4, SLC6A8, SLC7A7, SLC7A9, SLC8A1, SLCO6A1, SLURP1, SMAD3, SMAD7, SMC1A, SMG7, SMN1, SMN2, SMPD1, SMS, SMUG1, SMYD3, SNCA, SNRNP70, SNRPA, SNRPB, SNRPC, SNRPD1, SNRPN, SNURF, SOAT1, SOCS1, SOCS2, SOCS3, SOD1, SOD2, SOS1, SP1, SPATA2, SPDEF, SPG7, SPHK2, SPI1, SPINK1, SPN, SPP1, SPPL3, SPRED2, SPTAN1, SPZ1, SQSTM1, SRCIN1, SRI, SRP19, SRP54, SRSF1, SRSF5, SS18L1, SSB, SSRP1, ST8SIA4, STAT1, STAT2, STAT3, STAT4, STAT5A, STAT5B, STAT6, STIM1, STING1, STK17A, STMN1, STUB1, SUB1, SUMO4, SUOX, SUV39H1, SYBU, SYK, SYNGR1, SYNPO, SYT1, TAGLN, TAGLN2, TAOK3, TAP1, TAP2, TASL, TBC1D9, TBK1, TBPL1, TBX21, TBXAS1, TCF19, TCF7, TCP11, TERF2IP, TERT, TG, TGFB1, TGFB2, TGFB3, TGM2, THBD, THBS1, THY1, TICAM2, TIGIT, TIMD4, TIMELESS, TIMMDC1, TIMP1, TIMP3, TIPE2, TIRAP, TLR2, TLR3, TLR4, TLR5, TLR7, TLR8, TLR9, TMBIM6, TMC8, TMED10, TMED7, TMED7-TICAM2, TMEM187, TMEM39A, TNF, TNFAIP3, TNFRSF10B, TNFRSF10C, TNFRSF11B, TNFRSF12A, TNFRSF13B, TNFRSF13C, TNFRSF14, TNFRSF17, TNFRSF18, TNFRSF1A, TNFRSF1B, TNFRSF25, TNFRSF4, TNFRSF6B, TNFRSF8, TNFRSF9, TNFSF10, TNFSF11, TNFSF12, TNFSF12-TNFSF13, TNFSF13, TNFSF13B, TNFSF14, TNFSF15, TNFSF4, TNFSF9, TNIP1, TNPO3, TNXB, TOP1, TP53, TP53BP1, TP63, TPI1, TPMT, TPO, TPP2, TRAF1, TRAF2, TRAF3IP2, TRAF6, TRAP1, TRAPPC11, TREM1, TREML4, TREX1, TREX2, TRIB1, TRIM13, TRIM21, TRIM22, TRIM27, TRIM31, TRIM38, TRIM39-RPP21, TRIM63, TRIM68, TRPC6, TRPM2, TSBP1, TSC22D3, TSGA10, TSLIG3B, TSPAN33, TSPO, TTC34, TUBA1C, TUSC2, TXNRD1, TYK2, TYMP, TYMS, TYR, TYROBP, TYRP1, UBASH3A, UBASH3B, UBE2L3, UCHL1, UCP2, ULBP2, UMOD, UNC93B1, UPK3B, USF1, USO1, USP17L2, USP17L24, USP17L25, USP17L26, USP17L27, USP17L28, USP17L29, USP17L30, USP7, UVRAG, VCAM1, VDR, VEGFA, VGLL3, VHL, VIM, VIP, VKORC1, VPREB1, VSIR, VTCN1, VTN, VWA7, VWF, WDFY4, WDR11, WHR1, WIPF1, WNK1, WNT16, XAF1, XCL1, XKR6, XPR1, XRCC1, XRCC3, XRCC4, XRCC5, XRCC6, YWHAB, YWHAQ, YWHAZ, YY1, ZAP70, ZC3H12A, ZEB1, ZEB2, ZFP90, ZKSCAN4, ZMIZ1, ZNF419, ZNF423, ZNF688, ZNF76, ZNRD2, ZPBP2, ZSCAN1, ZSCAN26, ZSCAN31, ZSWIM2

Column: 41927_2026_669_MOESM1_ESM.xlsx-Supplementary_Table_4-gene
Genes (35): AP1S2, ATRX, BEND2, BEX5, CD40LG, CFP, CHIC1, CLCN4, CYBB, DLG3, GAB3, GPM6B, GPR174, GPR82, HMGN5, IDS, IL2RG, ITM2A, KLF8, LANCL3, NUDT11, OFD1, P2RY10, PDZD4, PIM2, RPGR, SAT1, SH2D1A, TIMP1, TKTL1, TSPYL2, USP51, ZCCHC18, ZNF711, ZRSR2

Column: 41927_2026_669_MOESM1_ESM.xlsx-Supplementary_Table_5-gene
Genes (266): ABCA2, ABCB1, ACTN4, AFF3, AGFG1, AHI1, AHNAK, AIRE, ALOX5AP, ANXA1, APOA1, ARID5B, ATF7IP, ATM, B2M, BACH2, BANK1, BCL2, BCL6, BLK, BTG3, BTLA, C1QB, C5AR1, CALR, CAPG, CASP8, CBLB, CCL2, CCL20, CCR6, CCR7, CD163, CD19, CD2, CD22, CD226, CD244, CD247, CD27, CD36, CD38, CD3E, CD40LG, CD63, CD69, CD70, CD72, CD74, CD79B, CD83, CD84, CD8A, CD8B, CFH, CHST12, CLEC4A, CLEC7A, CLU, CMKLR1, CNR2, CNTNAP2, CR2, CRB1, CREM, CST3, CTLA4, CTNNB1, CTSC, CX3CR1, CXCL10, CXCR2, CXCR5, CYBB, CYP3A5, DDX6, DEFB1, DGKQ, DNASE1, DNASE1L3, DUOX1, DUSP4, EBF1, EIF2AK3, EMB, EOMES, ESR2, ETS1, F2R, FCER1A, FCER1G, FCGR3A, FCMR, FCRL3, FCRL6, FOS, FOSB, FPR1, FYN, GADD45A, GADD45B, GATA3, GCHFR, GFI1, GNAO1, GRN, GSTM2, GZMB, H2BC11, H2BC15, H2BC5, H4C3, H4C8, HES1, HIF1A, HSPA1A, HSPA1B, HSPA4, HSPA5, HSPB1, ICA1, IER2, IFI27, IFI44, IFI44L, IFI6, IFIT1, IFIT3, IFNG, IGLL5, IKZF2, IL12A, IL18R1, IL18RAP, IL1B, IL2RA, IL32, IL4R, IL6, IL7R, IRF1, IRF4, IRF7, IRF8, ISG15, ISG20, ITGAL, ITGAM, ITGB1, JCHAIN, JUND, KALRN, KCNH8, KIR2DL3, KIR3DL2, KLF4, KLK1, KLRB1, KLRC1, KLRC2, KLRD1, KLRG1, KLRK1, KMT2A, KRT1, LAG3, LAIR2, LAT, LBH, LCN2, LGALS1, LGALS3, LMNA, LRRK2, LY6E, LYN, LYST, LYZ, MAPK1, MBP, MCL1, MNAT1, MPIG6B, MS4A1, MSC, MT1E, MT1X, MT2A, MZB1, NCAM1, NCF1, NFATC2, P2RX5, PAX5, PCNA, PDCD1, PELI1, PF4, PIM1, PIM2, PLA2G6, PLD4, PLSCR1, POU2AF1, PPBP, PPP1R18, PRDM1, PRF1, PRKCB, PRKCQ, PSIP1, PTGDS, PTPN22, PTTG1, RASGRP1, RASGRP3, RECK, REL, RNF19A, RTKN2, S100B, SBK1, SCD5, SERPINA1, SGK1, SH2D1A, SKAP2, SLAMF6, SLAMF7, SLC11A1, SLC15A4, SLC2A1, SNRPN, SOCS1, SOCS3, SPI1, SPN, STAT1, STAT4, STK17A, STMN1, SYNGR1, TBX21, TCF7, THBS1, TIGIT, TIMD4, TIMP1, TLR3, TNF, TNFAIP3, TNFRSF13B, TNFRSF13C, TNFRSF17, TNFRSF18, TNFRSF4, TNFSF10, TNFSF13B, TP53BP1, TRIB1, TSPO, TYMP, TYROBP, XCL1, ZAP70, ZEB2
